Source: Rummagene, which extracts columns of genes from supplementary tables. Genes are given as human symbols even where the study used another organism, and not in the table's order.

Genes (9): CCL5, EGF, CCL2, VEGFA, HGF, IL6, CCL8, FGF2, LIF
Column: STEM-33-1878-s008.docx-2-Growth_factor_cytokine
Caption: Supplementary Information Data  Click here for additional data file

Paper: PMC5363381
